Paper: PMC12387059
Source: Rummagene, which extracts columns of genes from supplementary tables. Genes are given as human symbols even where the study used another organism, and not in the table's order.

Column: ijms-26-07798.nxml-Table_2-Predicted_mRNA_Target; ijms-26-07798.nxml-Table_5-mRNA
Genes (6): BMP2 MAPK1 SKIL SMAD1 SMAD3 SMAD4

Column: ijms-26-07798.nxml-Table_4-mRNA
Genes (8): ACTB BMP2 GAPDH MAPK1 SKIL SMAD1 SMAD3 SMAD4
